Paper: PMC9019622
Source: Rummagene, which extracts columns of genes from supplementary tables. Genes are given as human symbols even where the study used another organism, and not in the table's order.

Column: fimmu-13-853480.nxml--Target
Caption: the specific mechanisms of microRNAs target immune checkpoints in cancer can be showed in **Table 1**  MicroRNAS (miRNAs) target immune checkpoints in cancerPD-1/PD-L1PD-L1PD-1CD47IDO1BTLACD73TIMICOSCD276
Genes (7): ICOS IDO1 BTLA CD47 CD276 CD274 NT5E
